Paper: PMC9484550
Source: Rummagene, which extracts columns of genes from supplementary tables. Genes are given as human symbols even where the study used another organism, and not in the table's order.

Column: Table_2.xlsx-Sheet2-Table-S2_The_necroptosis_gene; Table_3.xlsx-Sheet1-Table-S3_The_Output_of_the_Cox_regression
Caption: published high-quality reviews were collated and details of the selected genes are listed in **TableS2**  Click here for additional data file
Genes (33): TNFRSF1B, TLR3, TNF, TNFRSF10B, LOX, TICAM1, TNFSF10, TNFRSF10A, XIAP, ZBP1, RIPK1, TNFAIP3, MLKL, TRAF2, RFK, OTUD7B, CYLD, TNFRSF1A, RIPK3, BIRC2, NOX1, FADD, FAS, BIRC3, CASP10, TLR4, PGAM5, TRAF5, FASLG, MAPK8, TRADD, CASP8, USP21

Column: Table_4.xlsx-Sheet2-Table-S4_The_Coefficient_of_the_Risk_Factor
Caption: The LASSO coefficients for the model genes are provided in **Table S4**  Click here for additional data file
Genes (6): RFK, FADD, TLR3, BIRC3, FASLG, TRAF5

Column: Table_1.xlsx-Sheet2-Unnamed_1
Caption: from the Msigdb database (www.plob.org/tag/msigdb) (20). Details on the gene markers are listed in **Table S1**  Click here for additional data file
Genes (556): KLF7, CCR9, BMP3, CXCR6, BMP2K, CD28, NOCT, ICAM1, GAA, BRS3, CA12, ISG20, BGN, CD58, ACKR3, MAFF, BNIP3L, IFNAR1, IGFBP1, CXCL3, B2M, PTGES, ANGPTL4, TNFSF14, RSAD2, TNFSF8, WSB1, FOXO3, ENO1, CDKN1B, CCL4L1, PDCD1LG2, CXCL16, IFNA4, LXN, ERO1A, HLA-DQB2, CCL28, HOXB9, PPARG, IL22RA2, IL1A, IL12A, CDKN1C, TGFBR3, CD86, SLC2A5, HLA-DPA1, IRS2, PPP1R3C, OAS1, CAV1, CCN1, IDS, FOS, SLC25A1, PGM1, CDKN1A, TGFB1I1, TNFSF4, PKLR, B4GALNT2, PIM1, MX2, IL11RA, IFIT3, LARGE1, TNFRSF6B, CXCR1, VIM, IL15RA, IL16, XCL1, TGFBR2, CSF2, ATF3, CD2, EPOR, ICOS, IL11, CCL24, GALK1, CCL16, BMP10, CD200, JMJD6, HEXA, CASP6, PLA2G2D, BTNL2, CCL25, IL21, ANXA2, CCL2, IFNA5, PLAUR, NCAN, GZMA, ATP7A, BMP1, IL17RA, IL27, SDC3, IL33R, CXCR5, IL1RAPL2, HLA-F, CD40LG, IL6, TNFAIP6, TIPE1, TNFRSF8, BHLHE40, BMPR2, HLA-B, PDCD1, IL23A, NDRG1, TPO, PYGM, CCR2, TES, UGP2, NDST1, IFIT1, IL2RA, NECTIN3, AK4, CD226, CITED2, IL38, CCL8, GLRX, LAG3, AMPD3, IFNW1, CCL15, TGFB3, OAS2, IRF1, TNFSF12-TNFSF13, BMP2, IER3, BMP7, PNRC1, TNFRSF13C, GCK, KLF6, ADM, BMP8A, CCR5, STAT1, IL24, CXCL17, CXCL9, TMEM45A, BTG1, IL36R, TGFBRAP1, IL18, ADORA2B, TNFSF13, IL6R, CSRP2, KDM3A, TNFSF12, IL9R, ENO2, BCAN, TIRAP, CCL20, IL1B, BMP15, IL18R1, MT2A, CXCL8, ENO3, KLHL24, TNFRSF25, MMP7, VEGFA, IL4, HLA-DRB1, TNFRSF10B, SELENBP1, NFIL3, CCRL2, GPC1, IL1R2, PGM2, IFNGR2, DCN, AKAP12, CSF2RB, ILK, IFNA13, IL12B, HLA-C, IL17C, ZFP36, CCNG2, IFNA7, CCL7, BMP4, TIPARP, BMP6, SDC4, PRDX5, IL6ST, BMPER, HS3ST1, ALDOA, ALDOC, IFNLR1, PGK1, TNFRSF21, CSF3R, SCARB1, CD70, RRAGD, EPO, HMOX1, NEDD4L, HHLA2, HLA-DRA, IL17F, P4HA2, TNFRSF10D, CCL5, IL10RA, IL31RA, ERRFI1, CCR1, SAP30, SDC2, IFNAR2, IL1RAP, EDN2, TKTL1, XPNPEP1, COL5A1, CD40, IFNL2, CD244, IFNA17, ANKZF1, EGFR, CD274, IGFBP3, FOSL2, IL36B, CD8B, IL25, TNFSF11, IFITM3, ADORA2A, MT1E, SELP, IFNGR1, SIAH2, IFNA21, IL2, PGF, CCL18, CXCL10, IL12RB1, IFNG, TGM2, PRF1, GYS1, S100A4, CD19, CXCL12, IL13RA1, SLC6A6, ILDR2, GPC4, IL18BP, CCL21, TNFRSF10A, IFNB1, CCL14, KIR3DL1, VSIR, GAPDH, IFNE, CCL4, PDGFB, GNLY, HLA-G, PPP1R15A, LDHA, TPI1, EXT1, RORA, CHST2, SLAMF1, IL4I1, PPARGC1A, MXI1, PFKFB3, IL7, PRKCA, STBD1, IL17RC, IL34, ETS1, SLC2A1, IL22RA1, OAS3, CCR3, TNF, CCL3, IFNA10, PFKP, TNFAIP1, PDK3, HK1, TLR2, TNFAIP8, VLDLR, STC2, DDIT4, ISG15, CCL17, DTNA, ILF3, CCL1, TNFSF9, GCNT2, CXCR4, IL1R1, PAM, TIPE2, JUN, IFNA2, PLA2G2A, ILF2, IL20RA, TMIGD2, PCK1, TNFRSF13B, IL17D, DDX4, CCR7, BMPR1A, HLA-DQB1, FAM162A, HAS1, TNFRSF14, IL22, IL17B, CD160, TNFRSF17, ILKAP, CAVIN3, NRP1, TPBG, HLA-DOA, CHST3, SRPX, BST2, BMPR1B, SULT2B1, CCND1, FBP1, BLNK, IL36G, IL17RE, RBPJ, ICOSLG, IL7R, TGFB1, HLA-DPB1, TPD52, IL5RA, IL2RG, REL, EFNA3, CCR6, IL33, CSF3, CXCR2, IL13, IL13RA2, VHL, CD200R1, IL1RAPL1, CD276, IL20RB, CCN2, TNFSF15, CD27, TGFBR1, LGALS9, ANXA1, TIPE3, TAP1, GPI, LALBA, CCL11, IFNA8, IL17REL, IL17RD, ITGA2, IL18RAP, CD44, CD14, IL12RB2, BMP8B, VTCN1, CXCL11, IL36A, HLA-DOB, CCL22, IFIT2, CX3CR1, IL27RA, CXCL2, CCL13, EFNA1, AIM2, TNFSF18, TNFRSF1B, IL10RB, CCL3L1, BMP5, P4HA1, MIF, CXCL14, CXCL1, IL1RN, TNFRSF11B, LGMN, HK2, PPFIA4, TGFBI, PLAT, IDO1, IL21R, GAPDHS, IL20, HLA-DMA, TBX21, TNFRSF12A, CCR4, KDELR3, GZMB, HLA-DRB5, IFNL3, HLA-E, NAGK, PLIN2, IFNA16, GBE1, SLC37A4, AHR, CCR10, CAVIN1, DDIT3, HLA-DQA2, SERPINE1, RETNLB, TNFRSF9, CCL23, IFNK, KIF5A, CCL26, CCN5, ILDR1, TNFRSF4, TNFRSF19, CSF1R, IL5, HACL2, GRHPR, IL3RA, IL2RB, TNFRSF10C, MYH9, PTGS2, CCL3L3, GPR146, IL36RN, CTLA4, CCR8, IL15, CX3CL1, CXCL6, PGAM2, MX1, TNFRSF11A, PLAC8, IFNA14, PHKG1, TNFSF13B, MAP3K1, IRF7, BTLA, TPST2, BCL2, IDO2, PKP1, CXCL13, IL32, TNFAIP3, IL17RB, IL19, DPYSL4, HLA-DMB, NDST2, IL10, TNFRSF18, CSF2RA, IL4R, CD80, HLA-DQA1, TIGIT, CP, IFNA1, HFE, ZNF292, HSPA5, CSF1, IL26, SLC2A3, HLA-A, DUSP1, LAIR1, ALDOB, TGFA, INHA, CCL27, PDK1, HDLBP, IFNL1, XCL2, PFKL, TNFSF10, LOX, GPC3, TGFB2, STC1, CD48, LDHC, CXCL5, HAVCR2, TNFRSF1A, IL3, IL23R, CXCR3, B3GALT6, NOX1, F3, IL37, NR3C1
